Source: Rummagene, which extracts columns of genes from supplementary tables. Genes are given as human symbols even where the study used another organism, and not in the table's order.

Genes (28): REPS2, SLX4IP, MDN1, ZNF207, ZNF264, NXT2, SDCCAG8, ACP5, CHP2, PUDP, AIF1, FUS, PRPS1, SEMA6A, MED17, RASGRP2, TRIM4, CHTOP, MAGEA6, MT-CO1, CHPT1, NUCKS1, TCEAL3, RAB6B, ZNF768, MBNL3, NAA25, CHD1L
Column: v1.xml-Table_3-Gene

Paper: PMC3587778
